Source: Rummagene, which extracts columns of genes from supplementary tables. Genes are given as human symbols even where the study used another organism, and not in the table's order.

Genes (49): ABL2, AKT1, ARAF, ASXL1, BARD1, BRCA2, BRD2, BRD3, BRIP1, CREBBP, DDR2, DPYD, EPPK1, ERRFI1, ETV5, FANCA, FBXW7, FGFR1, FMN2, FOXL2, GATA2, GNAS, JAK3, KDR, KRAS, LRP1B, MAP2K1, MYCN, NF1, NOTCH1, NOTCH2, NOTCH3, NOTCH4, PALB2, PDGFRB, PIK3CA, PIK3CB, PIK3R1, PTEN, RAD51C, RB1, RET, RUNX1, STK11, TET2, TP53, TSC1, TSC2, ZNRF3
Column: mmc1.docx-1-Supplementary_Table_2_Genomic_alterations_detected_NGS_OncoPanel_AMC_v3_1

Paper: PMC12454446
